Gene lists read by software from the paper's tables and supplementary files (Rummagene). Names were converted to human gene symbols, whatever the organism studied; row order is not kept.

Genes (8): CBLC, TOMM40, OBP2B, APOE, BCAM, NECTIN2, TPM1, SMARCA4
Column: genes-14-01834.nxml--Gene_s
Caption: chromosome 19 for rs112849259 and rs741780 TOMM40 SNPs and rs440446 and rs429358 APOE SNPs (**Table 3**)  Associations with risk of Alzheimer’s disease: SNPs from 4 genetic loci and APOE gene regionABORAB8BLDLRCBLCBCAMPVRL2TOMM40APOEAPOC4; APOC2

Genes (8): ABO, CBLC, NECTIN2, RAB8B, LDLR, BCAM, APOE, TOMM40
Column: genes-14-01834.nxml--Gene

Paper: PMC10606283
